Paper: PMC11383726
Source: Rummagene, which extracts columns of genes from supplementary tables. Genes are given as human symbols even where the study used another organism, and not in the table's order.

Column: medi-103-e39655-s001.xlsx-S2-Unnamed_1; medi-103-e39655-s001.xlsx-S5-A-Unnamed_1; medi-103-e39655-s001.xlsx-S5-B-Unnamed_1; medi-103-e39655-s001.xlsx-S7-A-Unnamed_1; medi-103-e39655-s001.xlsx-S7-B-Unnamed_1
Genes (69): CD6, CCL25, IL18, CXCL10, CCL19, OSM, IL5, SIRT2, IL4, ADA, TNF, CST5, FGF19, TNFSF10, HGF, IL17C, CXCL6, IL10RB, CSF1, DNER, CD274, TNFSF11, TNFSF12, IL22RA1, CX3CL1, IL6, LIF, TNFRSF9, IL10RA, IL20RA, CCL13, AXIN1, CXCL5, IL13, CDCP1, IL10, CD244, TNFRSF11B, LTA, CXCL9, CCL8, IL2RB, CD5, TGFA, NRTN, IL2, S100A12, IL7, CD40, NGF, SLAMF1, CCL28, KITLG, CCL20, CXCL11, CCL23, CCL4, NTF3, IL17A, CCL7, MMP10, TNFSF14, LIFR, ARTN, CCL2, SULT1A1, TSLP, IFNG, CXCL1
